Paper: PMC10615143 (part 4 of 6)
Gene lists read by software from the paper's tables and supplementary files (Rummagene). Names were converted to human gene symbols, whatever the organism studied; row order is not kept.

Column: iovs-64-13-40_s002.xlsx-Muller_Astrocyte-gene
Caption: (Fig. 3F). CSIDE then provides differential expression results split for each individual cell type (**Supplementary File S1**)  Supplement 2
Genes (1389): AAMP, ABAT, ABCD3, ABHD10, ABHD12, ABHD17A, ABHD2, ABI1, ABI3BP, ABLIM1, ABTB1, ACADM, ACOT13, ACP1, ACYP2, ADD3, ADH5, ADI1, ADNP, ADRM1, AFF4, AGPAT1, AHCYL1, AHCYL2, AIG1, AK1, AK6, AKAP11, AKAP8L, AKIRIN1, AKIRIN2, AKR1A1, AKR7A2, AKT2, AKT3, AKTIP, ALKBH5, ALKBH7, AMD1, AMZ2, ANAPC11, ANAPC13, ANAPC16, ANAPC5, ANP32A, ANP32E, ANXA7, AP1B1, AP3D1, APEX1, API5, APOC1, APOE, APOO, APP, APRT, ARF5, ARFGAP2, ARFRP1, ARGLU1, ARHGAP21, ARHGAP5, ARHGEF7, ARID1B, ARIH2, ARL1, ARL8B, ARMCX3, ARPC1A, ARPC5L, ARPP19, ASAH1, ASH1L, ASPH, ATAD1, ATG12, ATG3, ATG4B, ATG9A, ATOX1, ATP1A1, ATP1B2, ATP2B4, ATP5F1B, ATP5F1C, ATP5F1E, ATP5IF1, ATP5MC1, ATP5MC2, ATP5MC3, ATP5ME, ATP5MF, ATP5MG, ATP5MJ, ATP5PB, ATP5PD, ATP5PF, ATP5PO, ATP6AP2, ATP6V0B, ATP6V0D1, ATP6V0E1, ATP6V0E2, ATP6V1C1, ATP6V1D, ATP6V1E1, ATP6V1G1, ATPAF1, ATRAID, ATXN10, ATXN7L3B, AUP1, AURKAIP1, B3GAT1, B3GAT3, B4GAT1, BABAM1, BAD, BANF1, BASP1, BCAS2, BECN1, BEX1, BEX2, BEX3, BEX4, BEX5, BLCAP, BLOC1S2, BLTP1, BMI1, BNIP3, BNIP3L, BOD1, BOLA3, BRI3, BSG, BTF3L4, BTG1, BUD23, BUD31, C11orf58, C12orf76, C14orf119, C15orf61, C18orf32, C19orf53, C1QBP, C1orf122, C9orf78, CA2, CACYBP, CADM1, CALCOCO1, CALM1, CALM2, CAMLG, CAMSAP2, CAND1, CANX, CAPRIN1, CAPZA2, CAPZB, CAV2, CCDC107, CCDC12, CCDC124, CCND1, CCND2, CCNL2, CCS, CCT2, CCT4, CCT5, CCT6A, CCT7, CCT8, CD151, CD164, CD2BP2, CD63, CD81, CDC123, CDC34, CDC42EP4, CDC50A, CDIP1, CDIPT, CDK2AP1, CDKN1B, CDV3, CELF1, CENPX, CERK, CERS4, CETN2, CFAP36, CFDP1, CFL1, CFL2, CGGBP1, CHCHD1, CHCHD2, CHD4, CHLSN, CHMP2A, CHMP2B, CHMP4B, CHMP5, CHPF, CHST2, CHTOP, CIAO1, CIB1, CIRBP, CISD2, CISD3, CKAP4, CKAP5, CKB, CLCN3, CLEC11A, CLK1, CLNS1A, CLPP, CLPTM1, CLTA, CLU, CMC2, CNBP, CNDP2, CNN3, CNOT1, CNPY2, CNTN1, COA3, COA5, COBLL1, COL4A3, COMMD4, COMMD6, COMMD7, COMT, COPA, COPB1, COPB2, COPE, COPS2, COPS8, COPS9, COPZ1, COQ4, COX14, COX17, COX20, COX4I1, COX5A, COX6B1, COX6C, COX7A2L, COX7B, COX7C, COX8A, COXFA4, COXFA4L2, CP, CPE, CPEB4, CPNE1, CPSF6, CRABP1, CREBZF, CRYM, CSDE1, CSE1L, CSNK1A1, CSNK2A1, CSNK2B, CTDSP1, CTNND2, CTSA, CTSF, CUEDC2, CUL3, CUTA, CUX1, CYB5B, CYB5R1, CYC1, CYCS, CYSTM1, DAD1, DAPL1, DARS1, DAZAP1, DAZAP2, DBI, DBNL, DBP, DCAF11, DCTN2, DCTN3, DCTN6, DCXR, DDAH1, DDT, DDX1, DDX42, DDX6, DEXI, DGCR6L, DGUOK, DHPS, DHX30, DHX9, DIO2, DKK3, DLD, DLGAP4, DMAC1, DNAJA2, DNAJC10, DNAJC15, DNAJC19, DNAJC4, DNAJC7, DNAJC8, DPM2, DPM3, DPP7, DPY30, DPYSL2, DRAP1, DUSP1, DUSP23, DUT, DYNC1I2, DYNC1LI2, DYNLL2, DYNLRB1, DYNLT1, DYNLT2B, EBNA1BP2, ECHS1, ECSIT, EDF1, EEF1D, EI24, EID1, EIF1AX, EIF1B, EIF2AK1, EIF2B5, EIF2S2, EIF3F, EIF3G, EIF3I, EIF3K, EIF3M, EIF4A2, EIF4EBP2, EIF4G2, EIF4H, EIF6, ELAVL1, ELOB, ELOC, ELOVL5, EMC10, EMC2, EMC3, EMC4, EMC6, EMC7, EMD, ENOPH1, ENSA, ENY2, EPB41L2, EPHX1, EPM2AIP1, EPS15, ERCC1, ERG28, ERGIC3, ERH, ERI3, ERLEC1, ERP29, ERVK3-1, ESD, ETFA, ETFB, ETNK1, EXOC7, F3, FAAP20, FABP7, FAM168A, FAM169A, FAM32A, FAM50A, FAM91A1, FARSA, FASTK, FBXL15, FBXL3, FBXL5, FBXO11, FBXO2, FBXO21, FBXO3, FBXW11, FDX1, FEZ1, FEZ2, FGF9, FIS1, FKBP3, FKBP8, FKBP9, FLOT1, FMC1, FNDC3A, FNTA, FOXO3, FTO, FUBP1, FUNDC2, FXR1, GADD45GIP1, GAK, GALNT1, GAMT, GANAB, GAPDH, GCSH, GDI2, GGNBP2, GHITM, GIPC1, GLG1, GLRX3, GLUD1, GLUL, GLYR1, GNAS, GNG5, GNG7, GNPAT, GNPTG, GOLGA7, GPAA1, GPBP1, GPM6A, GPM6B, GPR108, GPR137B, GPR37, GPS1, GPS2, GPSM1, GPX3, GRHPR, GSTA4, GSTM3, GTF2A2, GTF2F1, GTF2H5, GTF2I, GTF3A, GTF3C6, GTPBP1, H1-0, H2AZ2, H3-3A, H3-3B, HADHA, HAGH, HCFC1R1, HDAC2, HDAC6, HDGF, HEBP2, HES1, HES4, HHATL, HIF1A, HIGD1A, HIGD2A, HINT2, HLF, HM13, HMGB1, HMGN2, HMGN3, HMOX2, HNRNPA0, HNRNPA3, HNRNPC, HNRNPD, HNRNPDL, HNRNPH2, HNRNPK, HNRNPR, HNRNPU, HNRNPUL1, HNRNPUL2, HSBP1, HSD17B12, HSD17B4, HSPA13, HSPA9, HSPE1, HTATSF1, HTRA1, ID2, IDH3G, IER3IP1, IFI27L1, IFI27L2, IFT25, IGF1R, IGSF8, ILF2, ILF3, ILK, IMMP1L, IMP4, INPP5F, INPP5J, INTS11, IPO13, IPO5, IPO7, IPO9, IRF2BP2, IRF2BPL, IRF3, ISCA1, ISCU, ITM2B, JKAMP, JTB, KAT8, KDELR1, KDR, KGD4, KHDRBS1, KIAA0232, KIAA0319L, KIAA1191, KIDINS220, KIF5B, KLHDC3, KPNA1, KRT10, KTN1, LAGE3, LAMP2, LAMTOR1, LAMTOR2, LAMTOR3, LAMTOR4, LAMTOR5, LANCL1, LARP6, LARS1, LCMT1, LDOC1, LETMD1, LGALS3, LGALS3BP, LGR4, LIMCH1, LIN7A, LINGO1, LMBRD1, LNPEP, LRP10, LRPAP1, LRRC47, LSM1, LSM10, LSM3, LSM4, LSM7, LUC7L, LUC7L3, LYPLA2, MAB21L1, MAF1, MAGEF1, MAGEH1, MAGOH, MAP1LC3B, MAP2K2, MAP3K13, MAPK1, MAPK1IP1L, MAPK3, MAPRE3, MAPT, MARCHF6, MARCKS, MARCKSL1, MAT2B, MAX, MBD6, MBNL2, MCFD2, MCRIP1, MDH2, ME1, MEA1, MED29, METRN, METTL26, MFF, MGARP, MGST3, MKKS, MKLN1, MLLT1, MLST8, MMADHC, MOCS2, MORF4L1, MORN2, MPC1, MPC2, MPV17, MRFAP1, MRPL10, MRPL12, MRPL13, MRPL18, MRPL20, MRPL21, MRPL22, MRPL23, MRPL24, MRPL27, MRPL28, MRPL33, MRPL34, MRPL36, MRPL4, MRPL40, MRPL41, MRPL43, MRPL51, MRPL52, MRPL54, MRPL55, MRPL57, MRPS11, MRPS18C, MRPS21, MRPS23, MRPS26, MRPS33, MRPS34, MRPS7, MSI1, MSI2, MSL1, MT1F, MT1X, MT3, MTCH1, MTCL1, MTFP1, MTFR1L, MTIF3, MTPN, MXI1, MXRA7, MYG1, MYL6B, MYO6, MZT2A, MZT2B, N4BP2L2, NAA20, NAA38, NACA, NAP1L1, NAP1L5, NAPA, NARS1, NAXE, NBDY, NBR1, NCAM1, NCBP2, NCKAP1, NCOA7, NCOR1, NDFIP1, NDN, NDUFA1, NDUFA10, NDUFA11, NDUFA12, NDUFA13, NDUFA2, NDUFA3, NDUFA5, NDUFA6, NDUFA8, NDUFAB1, NDUFAF3, NDUFAF4, NDUFAF8, NDUFB10, NDUFB11, NDUFB2, NDUFB3, NDUFB4, NDUFB6, NDUFB8, NDUFB9, NDUFC1, NDUFC2, NDUFS4, NDUFS5, NDUFS6, NDUFS7, NDUFV1, NDUFV3, NEDD8, NELFE, NENF, NFE2L2, NFIA, NFIB, NFU1, NHP2, NIPSNAP2, NLGN2, NME3, NNAT, NOL3, NONO, NOTCH2, NQO2, NR1D2, NRBP1, NRCAM, NSMCE1, NT5C, NT5C2, NTPCR, NTRK2, NUBP2, NUCKS1, NUCLEOLIN, NUDT16L1, NUDT21, NUDT4, NUMA1, NUPR1, NUTF2, OAF, OAZ2, OBSL1, OCIAD1, OGFR, OGFRL1, OST4, OTUB1, PA2G4, PABPN1, PAFAH1B2, PAIP1, PAIP2, PALM, PAPOLA, PARK7, PARP6, PAX6, PAXX, PBXIP1, PCBD1, PCBP1, PCGF5, PCM1, PCMTD1, PCNP, PCSK2, PCYOX1, PDAP1, PDCD5, PDCD6, PDHB, PDK2, PDLIM5, PDPN, PDZD11, PEA15, PEF1, PEPD, PET100, PEX19, PFDN1, PFDN2, PFDN4, PFDN5, PFDN6, PFKM, PGAM1, PGRMC1, PGRMC2, PHB1, PHB2, PHF10, PHPT1, PHYH, PHYHIPL, PI4KB, PIGH, PIK3C2A, PIN4, PIP4P1, PIP4P2, PITHD1, PJA2, PKIA, PLEKHJ1, PMM1, PMPCB, PMVK, PNISR, PNKD, PNN, PNRC2, POGK, POLD2, POLDIP2, POLR2E, POLR2G, POLR2I, POLR2J, POLR2K, POLR2L, POMGNT1, POMP, POP7, PPA1, PPA2, PPIA, PPM1A, PPM1G, PPP1R11, PPP1R2, PPP1R7, PPP2CA, PPP2CB, PPP3CB, PPP4R3B, PPP5C, PPP6C, PPT1, PQBP1, PRAF2, PRCP, PRDX2, PRDX3, PRDX4, PRDX5, PRDX6, PRELID1, PRKACA, PRKACB, PRKCSH, PRKDC, PRKRA, PRMT2, PRP4K, PRPF31, PSAP, PSENEN, PSIP1, PSMA1, PSMA2, PSMA4, PSMB1, PSMB2, PSMB3, PSMB4, PSMB5, PSMB6, PSMC1, PSMC2, PSMC3, PSMC5, PSMC6, PSMD11, PSMD12, PSMD14, PSMD2, PSMD3, PSMD4, PSMD6, PSMD7, PSME1, PSME3IP1, PSMF1, PSMG2, PTGES3, PTMA, PTN, PTOV1, PTP4A2, PTPMT1, PTPN11, PTPRA, PTRHD1, PTS, PUF60, PUM1, PURB, PYCR2, PYURF, QKI, QRICH1, RAB10, RAB11A, RAB11B, RAB14, RAB1A, RAB5B, RAB6A, RAB7A, RABAC1, RABEP1, RAC1, RAD21, RAD23A, RAD23B, RALY, RAN, RANBP1, RANGRF, RARRES2, RASD1, RASSF4, RAX, RBBP4, RBBP7, RBCK1, RBM17, RBM39, RBM42, RBX1, RCAN2, RCN1, RCN2, RCOR3, RDH11, REPIN1, RER1, RHBDD2, RHEB, RHOA, RHOBTB3, RHOC, RING1, RNASEK, RNF11, RNF126, RNF13, RNF145, RNF146, RNF181, RNF187, RNF7, RNH1, RNPS1, ROMO1, RORB, RPA1, RPA3, RPAIN, RPL23, RPL24, RPL27A, RPL35, RPL36AL, RPL6, RPL7, RPN2, RPRD1A, RPS11, RPS14, RPS25, RRAGA, RSL24D1, RTCB, RTF2, RTL8A, RTN4, RTRAF, RUSF1, RUVBL2, RWDD1, RXRB, S100A13, SAE1, SAFB2, SAP30BP, SAR1A, SARNP, SAT2, SC5D, SCAF11, SCAND1, SCARB2, SCD5, SCOC, SCP2, SCRN1, SCYL1, SDF4, SDHAF2, SDHC, SDHD, SDR39U1, SEC11A, SEC11C, SEC13, SEC22B, SEC61B, SEC61G, SEC62, SELENOF, SELENOH, SELENOP, SELENOS, SELENOT, SEM1, SERBP1, SERF2, SERGEF, SERINC1, SERPINB6, SESN3, SET, SF3A1, SF3B1, SF3B2, SF3B5, SF3B6, SGTA, SH3BGRL, SHARPIN, SHISA4, SIGIRR, SIVA1, SIX3, SKA2, SKIC8, SLC1A3, SLC25A1, SLC25A11, SLC25A33, SLC25A39, SLC25A4, SLC25A5, SLC2A1, SLC30A9, SLC38A3, SLC39A6, SLIRP, SLTM, SLU7, SMARCA2, SMARCA5, SMARCB1, SMDT1, SMIM14, SMIM19, SMIM26, SMIM29, SMIM7, SMPD1, SMS, SNAPIN, SNF8, SNN, SNRNP200, SNRNP25, SNRNP70, SNRPA1, SNRPC, SNRPD1, SNRPD2, SNRPD3, SNRPF, SNRPG, SNRPN, SNTB2, SNU13, SNX1, SNX10, SNX17, SNX3, SNX5, SOD1, SORBS2, SORT1, SPAG7, SPART, SPCS2, SPIN1, SPINT2, SPON1, SPP1, SPSB3, SRA1, SREBF1, SRI, SRM, SRP14, SRP72, SRRM1, SRSF1, SRSF10, SRSF3, SRSF4, SRSF9, SS18, SSB, SSBP1, SSBP2, SSNA1, SSR1, SSR2, SSR3, SSR4, SSRP1, ST13, STAG2, STARD10, STAU1, STK11, STMP1, STOML2, STRAP, STT3B, STUB1, STX16, STX7, STX8, SUB1, SUCLA2, SUCLG1, SUMO1, SUMO2, SUPT16H, SURF1, SURF4, SYF2, SYNCRIP, SYNM, SYPL1, SYT11, SZRD1, TADA3, TAF7, TAF9, TALDO1, TANC1, TAOK1, TARDBP, TARS1, TAX1BP1, TBC1D9, TBCA, TBCB, TBL1XR1, TBX2, TCEA1, TCEA2, TCEAL2, TCEAL3, TCEAL4, TCEAL7, TCEAL8, TCEAL9, TCF4, TCP1, TECR, TERF2IP, TF, TFG, THRA, THRAP3, TIA1, TIAL1, TIMM10, TIMM13, TIMM17A, TIMM17B, TIMM23, TIMMDC1, TKT, TM2D1, TM2D3, TM9SF2, TM9SF3, TMBIM4, TMBIM6, TMCO1, TMED10, TMED2, TMED4, TMED7, TMED9, TMEM106C, TMEM126B, TMEM132A, TMEM141, TMEM147, TMEM14C, TMEM160, TMEM167A, TMEM167B, TMEM183A, TMEM184B, TMEM205, TMEM208, TMEM219, TMEM230, TMEM256, TMEM258, TMEM33, TMEM47, TMEM59, TMEM59L, TMEM9B, TMT1A, TNIP1, TNKS2, TNPO1, TNS3, TOLLIP, TOMM20, TOMM22, TOMM40, TOMM5, TOMM7, TOR1AIP2, TPD52L2, TPP1, TRA2B, TRAPPC1, TRAPPC12, TRAPPC2L, TRAPPC3, TRAPPC6A, TRH, TRIM2, TRIP6, TRIR, TRMT112, TSC22D4, TSG101, TSNAX, TSPAN3, TSPAN31, TSPAN7, TSPYL1, TSR2, TSR3, TTC1, TTC19, TTC3, TTYH1, TUBB, TUBB2B, TUBB4A, TUBGCP2, TUFM, TUSC2, TXN2, TXNDC15, TXNDC17, UBA1, UBAC1, UBE2B, UBE2D2, UBE2E1, UBE2G1, UBE2H, UBE2I, UBE2K, UBE2M, UBE2N, UBE2Q1, UBE2V1, UBE2V2, UBE2Z, UBE4A, UBL3, UBL5, UBR3, UBR5, UBXN1, UBXN6, UFC1, UFD1, UFM1, UGP2, UNC50, UPF1, UPF3A, UQCC3, UQCC5, UQCR10, UQCR11, UQCRC2, UQCRQ, UROD, UROS, USO1, USP33, USP47, UXT, VAMP3, VAPA, VBP1, VDAC2, VEGFB, VEZF1, VGLL4, VIM, VKORC1, VMA21, VPS26A, VPS26B, VPS28, VPS29, VPS39, VPS4A, VTI1B, WASF3, WASHC1, WASHC3, WASL, WDR1, WDR13, WDR33, WDR45, WDR6, WDR83OS, WFS1, WIF1, WIPI2, WRNIP1, WSB2, XRCC5, XRCC6, YAP1, YIF1A, YIPF3, YIPF4, YPEL3, YTHDF2, YWHAE, YWHAZ, YY1, ZC3H15, ZFAND3, ZFAND6, ZFR, ZFTRAF1, ZMAT2, ZMYND11, ZNF32, ZNF358, ZNF428, ZNF580, ZNF664, ZNF706, ZNHIT1, ZRANB1, ZSCAN18

Column: iovs-64-13-40_s002.xlsx-Pericyte_SMC-gene
Caption: (Fig. 3F). CSIDE then provides differential expression results split for each individual cell type (**Supplementary File S1**)  Supplement 2
Genes (1318): A2M, AAMP, ABCF2, ABI2, ABTB1, ACADVL, ACTA2, ACTB, ACTN1, ACTN4, ACTR2, ADAMTS1, ADCY3, ADH5, ADIRF, ADNP, ADRM1, AEBP1, AFF4, AGPAT1, AHCYL1, AHSA1, AIG1, AIP, AK3, AK6, AKAP8L, AKIRIN1, AKT1, AKT3, ALDOA, ALKBH5, ANAPC11, ANAPC16, ANKRD10, ANKRD11, ANKRD17, ANKRD40, ANP32B, ANXA11, ANXA5, ANXA7, AP2M1, AP3S1, APEX1, API5, ARCN1, ARF1, ARF3, ARF4, ARF5, ARF6, ARFIP2, ARHGAP1, ARHGDIA, ARHGEF12, ARHGEF17, ARHGEF7, ARID1A, ARIH1, ARIH2, ARL1, ARL2, ARL2BP, ARL6IP4, ARLN, ARMCX3, ARPC1A, ARPC4, ARPP19, ATAD1, ATF4, ATG12, ATG4B, ATN1, ATP13A3, ATP1B3, ATP2A2, ATP5F1B, ATP5F1D, ATP5PB, ATP5PD, ATP5PO, ATP6AP2, ATP6V0E1, ATP6V1G1, ATRAID, AUP1, AXL, AZI2, BABAM1, BACC1, BAD, BAG6, BANF1, BCAS2, BCL2L2, BCL3, BCL7B, BCL7C, BCLAF1, BECN1, BGN, BLOC1S1, BLVRA, BORCS7, BPNT2, BRD4, BRK1, BTF3, BTF3L4, BTG1, BUD23, C11orf58, C11orf96, C12orf57, C14orf119, C19orf53, C1QBP, C1QTNF1, C22orf39, C2CD2, C9orf78, CALCOCO1, CALCOCO2, CALD1, CALU, CAMK2N1, CAMLG, CAP1, CAPN1, CAPN2, CAPNS1, CAPZB, CARD19, CASC3, CAST, CAV2, CAVIN1, CBX6, CBX7, CCDC107, CCDC12, CCDC124, CCDC47, CCDC85B, CCDC92, CCL2, CCND1, CCND2, CCNDBP1, CCNI, CCNL1, CCT2, CCT4, CCT5, CCT6A, CCT7, CCT8, CCZ1, CD151, CD164, CD2BP2, CD63, CD81, CD99, CDC123, CDC42, CDIPT, CDKN1A, CDV3, CEBPB, CEBPD, CETN2, CFH, CFL1, CGGBP1, CHCHD2, CHCHD5, CHD2, CHD3, CHD4, CHLSN, CHMP1A, CHMP2A, CHMP3, CHMP4B, CHMP5, CHST2, CHTOP, CHURC1, CIAO1, CIB1, CISD3, CKAP4, CLDND1, CLPP, CLTA, CMC2, CNBP, CNIH1, CNN2, CNN3, CNOT1, CNPY2, COA5, COL18A1, COL4A1, COL4A2, COL6A1, COL6A2, COMMD4, COPA, COPB1, COPB2, COPG1, COPS2, COPS4, COPS6, COPS8, COPS9, COQ10B, COX5B, COX6B1, COX6C, COX7A1, COX7B, COXFA4L2, CPE, CPNE1, CPSF6, CRIM1, CRISPLD2, CRK, CRTAP, CSDE1, CSF1, CSNK1A1, CSNK1D, CSNK1E, CSNK1G2, CSNK2A1, CSNK2B, CSRP1, CTBP1, CTDNEP1, CTDSP1, CTDSP2, CTSA, CTTN, CUL1, CUL3, CUX1, CYB5R3, CYC1, CYCS, CYSTM1, DAD1, DAZAP1, DAZAP2, DBNDD2, DCTN6, DDT, DDX24, DDX39B, DDX3X, DDX42, DDX5, DDX6, DEGS1, DENND5A, DGUOK, DHX30, DHX9, DLGAP4, DMAC1, DNAJA2, DNAJB6, DNAJB9, DNAJC19, DNAJC8, DNM2, DPM3, DPY30, DRAP1, DRG1, DSTN, DTX3, DUSP1, DUT, DVL1, DYNC1I2, DYNC1LI2, DYNLL1, DYNLT1, DYRK1A, EBF1, EBNA1BP2, ECE1, ECH1, EDF1, EEF1D, EEF2, EFCAB14, EFEMP2, EFHD1, EGR1, EHD2, EI24, EID1, EIF1, EIF1AX, EIF1B, EIF2A, EIF2B5, EIF2S2, EIF2S3, EIF3A, EIF3D, EIF3F, EIF3G, EIF3H, EIF3I, EIF3K, EIF3M, EIF4A2, EIF4A3, EIF4B, EIF4G1, EIF4G2, EIF4H, EIF5, EIF5A, EIF6, ELAVL1, ELOB, ELOC, EMC2, EMC3, EMC4, EMC7, EMD, ENSA, ENY2, EPHX1, EPS8, ERCC1, ERH, ERI3, ERVK3-1, ESD, ESYT2, ETF1, ETFB, EXOSC6, FAAP20, FAM120A, FAM177A1, FAM50A, FAM89B, FAM91A1, FASTK, FAU, FBH1, FBL, FBRSL1, FBXL3, FBXO11, FBXO3, FBXO32, FBXW5, FDX1, FEM1B, FHL1, FIS1, FKBP4, FKBP5, FKBP8, FLII, FLNA, FLOT1, FLYWCH2, FN1, FNDC3A, FOXC1, FOXO3, FSTL1, FTO, FUBP1, FUNDC2, FUS, FXR1, FYTTD1, G3BP2, GABARAPL1, GADD45GIP1, GAK, GANAB, GBE1, GDI2, GEM, GGNBP2, GGT5, GHITM, GLG1, GLRX, GLRX5, GLYR1, GNA11, GNB2, GNG10, GNG11, GNL1, GOLGA2, GOLGB1, GOLPH3, GRHPR, GSK3A, GSPT1, GSTM3, GSTO1, GTF2A2, GTF2F1, GUCY1B1, GYG1, H1-0, H2AJ, H3-3B, HADHB, HAX1, HDAC2, HDDC2, HDGF, HDLBP, HEBP2, HES4, HIGD1A, HIKESHI, HM13, HMGB1, HMGN2, HMOX2, HNRNPA0, HNRNPA1, HNRNPA2B1, HNRNPA3, HNRNPAB, HNRNPC, HNRNPD, HNRNPDL, HNRNPF, HNRNPH2, HNRNPH3, HNRNPK, HNRNPM, HNRNPR, HNRNPU, HNRNPUL1, HNRNPUL2, HP1BP3, HSP90AA1, HSP90AB1, HSP90B1, HSPA13, HSPA5, HSPA9, HSPB1, HSPD1, HSPE1, HTATSF1, IAH1, IDH3A, IDH3B, IDH3G, IER2, IFI16, IFITM1, IFITM2, IFITM3, IGFBP2, IGFBP5, IGFBP7, IK, ILF2, ILK, IMP3, IMP4, IMPDH2, INAFM1, INPP5A, INTS11, IPO7, IPO9, IRF2BP2, IRF2BPL, IRF3, IRX2, ISCA1, ISCU, IST1, ITGB1, ITGB5, JAG1, JAM3, JMJD8, JUN, JUNB, KANK2, KAT8, KCTD10, KDELR1, KDELR2, KDM3B, KEAP1, KHDRBS1, KIAA1191, KIF5B, KLF2, KLF9, KLHDC3, KPNA1, KPNB1, KRT10, KRTCAP2, KTN1, KXD1, LAMB2, LAMTOR1, LAMTOR3, LAMTOR4, LAMTOR5, LARP6, LARS1, LASP1, LDHA, LDHB, LEPROT, LGALS1, LGALS3, LMAN1, LMAN2, LMOD1, LPL, LRP10, LRPAP1, LRRC41, LRRC47, LRRC75A, LSM1, LSM10, LSM2, LSM3, LSM5, LSM7, LTAP1, LUC7L, LUC7L2, MAF1, MAGED2, MAGEH1, MAGOH, MANBAL, MAOA, MAP2K3, MAP7D1, MAPK1, MAPK1IP1L, MAPK3, MAPKAPK2, MARCHF6, MAT2A, MAX, MBD2, MBD3, MBNL1, MCAM, MCL1, MCTS1, MDH2, MED29, MED4, MEF2D, MFGE8, MGLL, MIDN, MIF, MKLN1, MKNK2, MLF2, MMADHC, MMP24OS, MOB2, MOCS2, MORF4L1, MORF4L2, MPRIP, MRFAP1, MRPL13, MRPL18, MRPL2, MRPL20, MRPL22, MRPL23, MRPL24, MRPL27, MRPL28, MRPL32, MRPL33, MRPL36, MRPL4, MRPL40, MRPL51, MRPL52, MRPL55, MRPS11, MRPS18C, MRPS21, MRPS24, MRPS26, MSL1, MT1A, MT1M, MT1X, MT2A, MTCH1, MTDH, MTFR1L, MTPN, MVP, MYDGF, MYG1, MYH11, MYH9, MYL12A, MYL12B, MYL6, MYL9, MYLK, MZT2B, N4BP2L2, NAA20, NAB1, NACA, NAMPT, NAP1L1, NAPA, NAXE, NBDY, NBL1, NBR1, NCBP2, NCKAP1, NCOA4, NCOR1, NCOR2, NDN, NDUFA11, NDUFA13, NDUFA3, NDUFA6, NDUFAF3, NDUFAF4, NDUFAF8, NDUFB10, NDUFB11, NDUFB4, NDUFB6, NDUFB7, NDUFB8, NDUFB9, NDUFS4, NDUFS5, NDUFS6, NDUFS7, NEDD8, NELFE, NFE2L2, NFIA, NFIC, NFU1, NHP2, NID1, NLGN2, NME2, NME3, NME4, NOL3, NOL7, NOLC1, NONO, NOP53, NOTCH3, NPM1, NPTN, NR1H2, NR2F2, NR4A1, NRBP1, NRDC, NSA2, NUCB1, NUCKS1, NUCLEOLIN, NUDC, NUDT16, NUDT21, NUDT4, NUFIP2, NUMA1, NUPR1, NUTF2, OAT, OAZ2, OS9, OST4, OTUD5, P4HB, PA2G4, PABPC1, PABPC4, PABPN1, PACSIN2, PAIP1, PALLD, PAPOLA, PARM1, PARVA, PBXIP1, PCBP1, PCBP2, PCNP, PDAP1, PDCD5, PDCD6, PDGFRB, PDHB, PDIA3, PDK2, PDLIM5, PDLIM7, PEF1, PEPD, PEX19, PFDN1, PFDN5, PGRMC2, PHB1, PHB2, PHC2, PHF1, PHLDA1, PHPT1, PI4KB, PIGT, PIN4, PIP4P2, PJA2, PKIG, PKN1, PLEC, PLEKHA3, PLS3, PLXNB2, PMM1, PNMA1, PNN, PNRC1, PNRC2, POLD2, POLDIP2, POLR2A, POLR2B, POLR2C, POLR2E, POLR2J, POLR2K, POLR2L, POMP, POR, PPDPF, PPIA, PPIB, PPIE, PPM1G, PPME1, PPP1CB, PPP1R11, PPP1R12B, PPP1R12C, PPP1R14B, PPP1R2, PPP2CA, PPP2CB, PPP4C, PPP6C, PQBP1, PRAF2, PRDX1, PRDX3, PRDX4, PRELID1, PRKACA, PRKAR1A, PRKRA, PRMT2, PRP4K, PRR13, PRRC2A, PRRC2C, PSMA1, PSMA2, PSMA3, PSMA5, PSMA7, PSMB2, PSMB3, PSMB4, PSMB5, PSMB6, PSMB7, PSMC1, PSMC2, PSMC3, PSMC4, PSMC5, PSMC6, PSMD11, PSMD12, PSMD13, PSMD14, PSMD2, PSMD3, PSMD4, PSMD6, PSMD7, PSMD8, PSME1, PSME3IP1, PSMF1, PSMG2, PTBP1, PTEN, PTGES3, PTMA, PTMS, PTOV1, PTP4A2, PTP4A3, PTPN11, PTS, PUM1, PYCR2, PYURF, QRICH1, RAB11B, RAB1A, RAB1B, RAB21, RAB31, RAB34, RAB5B, RAB5C, RAC1, RACK1, RAD23A, RAD23B, RAF1, RALY, RAN, RANBP1, RANBP2, RAP1A, RAP1B, RARA, RB1CC1, RBBP6, RBBP7, RBM25, RBM39, RBM4, RBM42, RBM8A, RBMX, RBPJ, RBPMS, RBX1, RCAN1, RCAN2, RER1, RGS3, RGS5, RHOA, RHOB, RHOC, RHOQ, RIC8A, RING1, RNASEH2C, RNF10, RNF114, RNF126, RNF167, RNF181, RNF5, RNF7, RNH1, RNPS1, ROMO1, RPAIN, RPL10A, RPL11, RPL12, RPL13, RPL13A, RPL14, RPL15, RPL18, RPL22, RPL23, RPL23A, RPL24, RPL26, RPL27, RPL27A, RPL29, RPL3, RPL30, RPL31, RPL32, RPL35, RPL36AL, RPL37, RPL38, RPL4, RPL5, RPL6, RPL7, RPL7A, RPL8, RPL9, RPLP0, RPN2, RPS11, RPS14, RPS16, RPS18, RPS19BP1, RPS20, RPS24, RPS25, RPS26, RPS27, RPS27L, RPS3A, RPS4X, RPS5, RPS7, RPS8, RPS9, RPSA, RRAGA, RRAS, RSL1D1, RSL24D1, RSRC2, RSRP1, RTCB, RTF2, RTL8A, RTRAF, RWDD1, RXRB, S1PR3, SAE1, SAFB, SAFB2, SAP30BP, SAR1A, SARNP, SBDS, SBNO2, SCAND1, SCP2, SCYL1, SDC4, SDF4, SDHAF2, SDHB, SDHC, SDHD, SEC11A, SEC13, SEC16A, SEC23A, SEC31A, SEC61A1, SEC61B, SEC61G, SELENOF, SELENOH, SELENOM, SELENOS, SELENOT, SEM1, SENP6, SEPHS2, SERBP1, SERF2, SERINC3, SERPINE1, SERPINH1, SET, SF1, SF3A1, SF3B1, SF3B2, SF3B3, SF3B5, SF3B6, SFPQ, SGCB, SH3BGRL, SH3GL1, SHC1, SIGMAR1, SIVA1, SKP1, SLC12A2, SLC1A4, SLC25A25, SLC25A3, SLC25A39, SLC25A4, SLC25A5, SLC38A2, SLC39A14, SLC39A7, SLIRP, SLU7, SMARCA5, SMARCD3, SMARCE1, SMIM12, SMIM14, SMIM19, SMIM26, SMIM7, SMTN, SND1, SNRK, SNRNP70, SNRPA1, SNRPB, SNRPC, SNRPD2, SNRPD3, SNRPE, SNRPG, SNU13, SNX1, SNX17, SNX3, SOCS3, SOD2, SOD3, SON, SORBS2, SORBS3, SORT1, SPAG9, SPART, SPCS2, SQSTM1, SRI, SRM, SRP14, SRP19, SRPRA, SRRM1, SRRM2, SRSF1, SRSF10, SRSF11, SRSF2, SRSF3, SRSF4, SRSF5, SRSF9, SS18, SSB, SSBP1, SSBP3, SSBP4, SSR2, SSR3, SSRP1, ST13, STAG2, STAT3, STAU1, STIP1, STK11, STK25, STOM, STOML2, STRAP, STUB1, STX5, STX8, SUB1, SUCLG1, SUGT1, SUMO1, SUMO2, SUMO3, SUPT4H1, SUPT5H, SUPT6H, SURF1, SURF4, SYF2, SYNCRIP, SYNM, SYPL1, SZRD1, TADA3, TAF7, TAGLN, TALDO1, TAOK1, TARDBP, TBCA, TBX2, TCEA1, TCEAL3, TCEAL4, TCEAL7, TCEAL8, TCEAL9, TCP1, TESK1, TFE3, TFG, THRAP3, TIAL1, TIMM10, TIMM13, TIMM17A, TIMM23, TIMM8B, TIMMDC1, TIMP1, TIMP3, TINAGL1, TKT, TLN1, TM2D1, TM9SF2, TM9SF3, TMBIM4, TMBIM6, TMED2, TMED7, TMED9, TMEM120A, TMEM126B, TMEM14C, TMEM165, TMEM167B, TMEM184B, TMEM205, TMEM219, TMEM230, TMEM248, TMEM259, TMEM47, TMEM50A, TMSB4X, TNFAIP2, TNFRSF12A, TNFRSF1A, TNIP1, TNKS2, TNS1, TNS2, TNS3, TOLLIP, TOMM20, TOMM22, TOMM40, TOP1, TOR1AIP2, TPM1, TPM2, TPM4, TPPP3, TRA2B, TRAP1, TRAPPC12, TRAPPC3, TRAPPC4, TRIB2, TRIM28, TRIM8, TRIP6, TRIR, TSC22D1, TSC22D3, TSG101, TSPAN31, TSPYL1, TSPYL2, TSR2, TSR3, TUFM, TXN, TXNDC15, TXNIP, TXNL4A, UBA1, UBA2, UBAP1, UBAP2L, UBC, UBE2A, UBE2B, UBE2D2, UBE2D3, UBE2H, UBE2I, UBE2J2, UBE2K, UBE2L3, UBE2M, UBE2N, UBE2Q1, UBE2V1, UBE2V2, UBL5, UBQLN1, UBR5, UBXN1, UBXN6, UFD1, UFM1, UGP2, UNC50, UPF1, UQCC5, UQCR11, UQCRC2, USF2, USP47, USP7, USP9X, UTRN, VAMP3, VAPA, VASN, VCL, VCP, VEZF1, VKORC1, VMA22, VMP1, VPS28, VPS29, VPS4A, WAC, WASL, WBP11, WDR1, WDR13, WDR33, WDR45, WDR6, WDR82, WDR83OS, WIPI2, WNK1, WRNIP1, WSB2, WTAP, XBP1, XRCC5, XRCC6, YAP1, YBX3, YIF1A, YME1L1, YTHDC1, YTHDF2, YWHAE, YWHAZ, YY1, YY1AP1, ZBTB38, ZBTB4, ZBTB7A, ZC3H15, ZFAND3, ZFAND5, ZFHX3, ZFP36, ZFP36L1, ZFR, ZMAT2, ZMYND11, ZNF207, ZNF32, ZNF358, ZNF580, ZNF664, ZNF706, ZNHIT1, ZRANB1, ZSCAN18, ZYX
